Paper: PMC3614096
Gene lists read by software from the paper's tables and supplementary files (Rummagene). Names were converted to human gene symbols, whatever the organism studied; row order is not kept.

Column: ECAM2013-957030.nxml--Unnamed_0
Caption: ion at m/z 223.0611, corresponding to the elemental composition of C11H11O5. As shown in **Table 3**  The metabolites in different biological samples of ratsG0G1G2G3G4G5G6G7G8G9G10
Genes (6): BAG6, C6orf47, CLIC1, GPANK1, MSH5, PRB3
